Paper: PMC10031175
Gene lists read by software from the paper's tables and supplementary files (Rummagene). Names were converted to human gene symbols, whatever the organism studied; row order is not kept.

Column: 787_2023_2188_MOESM1_ESM.docx-3-Unnamed_0
Caption: Supplementary file1 (DOCX 242 KB)
Genes (6): TFF2, FN1, NUP214, OSR1, GAD1, ALLC
